Source: Rummagene, which extracts columns of genes from supplementary tables. Genes are given as human symbols even where the study used another organism, and not in the table's order.

Genes (668): KAT6A, TMEM127, DCAF12, ERG, MSN, FANCE, IRF4, CRTC3, CSF1R, NUMA1, CNBD1, ETV1, MYO5A, MAP2K2, SDHA, BTK, KDM5A, AKT1, BAP1, CTNNA2, PRDM16, MTOR, FGFR2, MLLT3, PRPF4, MEN1, USP6, BRCA2, CARD11, NRG1, MAF, BRCA1, COL2A1, MRTFA, SMARCD1, NF1, JAK3, ERCC4, SYK, SMAD4, DDX5, PRDM2, FBLN2, ZMYM3, PLAG1, SPECC1, PML, MSH2, NUP98, PTPN11, NCOA2, TBP, ATP1A1, CXCR4, DEK, PAX7, RCC2, RB1, MUTYH, CD7, AK2, GNAS, EPAS1, NCKIPSD, CRNKL1, GAS7, PIM1, BCR, RABEP1, STAG1, USP8, ARAF, AFDN, MLH1, SP1, KMT2C, ERCC2, RNF213, APOBEC3B, ABL1, PRKAR1A, ATP2B3, FCGR2B, RBM15, FAT1, AXIN2, DGCR8, DDX10, HOXA1, ABI1, TCF12, CDC73, NUTM1, DCC, LSM14A, RIN2, CR1, NCOR2, DCT, WNK2, TAF15, UTY, F3, TFRC, VAV1, UBR5, MED12, PICALM, SEPTIN6, EPS15, CS, DICER1, TCP1, IST1, ECT2L, CTCF, ETV5, EPHA7, RNF43, FBL, EIF3E, SEPTIN5, BMP5, STAT5B, CCDC6, GNAQ, RSF1, PDE4DIP, PLCG1, HLF, XPA, BCLAF1, TNC, TBL1X, ACKR3, CCNB1, HR, FAS, ERBB3, CASP8, POLE, BCOR, NFE2L2, IRS4, MUC16, ITK, STAT6, PWWP2A, CD79B, COL3A1, FOXA1, CSMD3, MUC4, ZEB1, BCL2, EP300, HLA-A, TH, FAH, FOXO3, GMPS, CREB3L2, TMPRSS2, FCRL4, LIF, CCNB1IP1, DROSHA, ZNF331, HNRNPA2B1, TRIM33, SETBP1, FAM131B, TCEA1, KNL1, KAT6B, FOXP1, ZBTB16, OLIG2, NBN, SRC, PAX8, NSD2, FIBP, TSC2, ERCC5, CLTCL1, RECQL4, PABPC1, MMUT, TOP1, CDH1, RBM10, COL1A1, TAL1, EZR, CHST1, TPR, MSI2, TENT5C, FAT4, BCL7A, BCORL1, KNSTRN, CYLD, TFEB, CYP2C8, PPM1D, CEBPA, PALB2, THRAP3, RARA, LPP, BCL2L1, REL, BLM, CDKN2A, GATA1, SMARCE1, SMARCA4, RUNX1, TP53, LRP1B, PCBP1, TFG, DCTN1, ARHGEF1, WAS, ACVR2A, PTPRK, FBXW7, IL21R, LASP1, NCOR1, ITGAV, MB, WDCP, SS18L1, MYH1, CHD4, ISX, EGFR, KIT, AXIN1, CCND2, GRM3, PMS1, NCOA1, HIF1A, DNMT3A, IKBKB, NFE2, MAP2K1, WWP2, NT5C2, PRKCB, LARP4B, ELF4, CNOT3, SETD2, CDH11, ETV6, CREBBP, PSD, HIP1, ZNF2, UBP1, FANCC, SMC1A, ARID2, NTHL1, FOXL2, PC, RHOH, ASXL2, SLC45A3, HOXC13, KDM5C, STRN, ETV4, ZCCHC8, PTPRB, KTN1, CSF3R, MAML2, FLNA, RAD21, F2, POU5F1, SUFU, FAM135B, TAT, POLQ, MECOM, BUB1, EXT1, TNFRSF14, NOTCH1, IL6ST, MLLT6, MYH11, NUTM2A, NR4A3, THRA, NUTM2B, TNF, CD274, TEC, TRIM24, CDH17, PREX2, BCL6, SDC4, FUS, ZNRF3, RAF1, CBLC, MLLT1, GNA11, ELL, MDM4, HOOK3, C6, ROS1, NSD1, ACVR1, ABL2, STAT3, FGFR3, QKI, PER1, RUNX1T1, MSH6, TSC1, MYH9, CLP1, AKT2, PPP2R1A, BARD1, KEAP1, FOXO1, TBXT, LIFR, APOB, MYB, TSHR, AFF3, KMT2A, CHD2, SBDS, DDR2, CDKN1B, MAP3K13, MITF, EBP, RGPD3, APC, CTNND2, XPC, CA4, BRD3, JUN, FGFR1, TRAF7, PTPRC, FLI1, WT1, PTEN, NONO, GPC3, NT5C, BIRC6, EML4, ZNF521, SGK1, FANCG, NSD3, POLD1, PARG, LHFPL6, IL7R, DNM2, PIK3R1, CEP89, CTNNB1, P2RY8, LCK, DNAJB1, JAK1, FAT3, SH3GL1, IKZF1, TRIM2, OXR1, ZNF479, TP63, TET1, C3, RECQL, MDM2, ARID1B, ATM, RHO, TK1, FGFR4, CNTNAP2, GATA3, TCF7, PPARG, CHEK2, ACSL6, NF2, RGS7, PTPN6, PIK3CA, BIRC3, ASXL1, CBFA2T3, PTPN13, LCP1, TG, TNN, ACSL3, TRIM3, TF, BRD4, CBLB, TCF7L2, RALGDS, ALB, FIP1L1, PF4, NFATC2, FKBP9, SPEN, RANBP2, PBRM1, ARHGAP5, ZFHX3, STAG2, C7, ANK1, AKAP9, CTNND1, JAK2, PCM1, DCAF12L2, IL7, LARP4, NTRK1, NBEA, FES, GPHN, FLT3, PDGFRB, HRAS, TCF3, MUC1, MB21D2, ALDH2, TBX3, LMO1, EPHA3, LRP1, CEP43, EED, FOXO4, FAM47C, NFKB2, RP1, FST, BUB1B, NCOA4, ZNF429, LAT, EGF, KDSR, FANCA, SRSF3, PTPRT, FLT4, SH2B3, TAF1, MYCN, EZH2, GATA2, PAX3, MYD88, PTK6, FUBP1, FANCD2, TET2, PRDM1, HSP90AB1, CLIP1, SOX2, CER1, SIRPA, PDGFRA, ELF3, CREB3L1, DAXX, F5, CANT1, KLF4, KCNJ5, SHTN1, BRAF, TRIM27, ESR1, CDH10, RAD51, CUX1, PDE4D, ZRSR2, MAFB, CACNA1D, LSM1, HSP90AA1, CSF1, CCR7, AK3, ZBTB1, TRRAP, KIF5B, CP, MAP2, F12, LYL1, EBF1, CRLF2, TNK1, KDM6A, SP8, C5, PPP6C, SMAD3, CAMTA1, SEPTIN9, BRIP1, MAP3K1, ERC1, HOXA13, GLI1, STIL, LMNA, EXT2, SRGAP3, IK, ELN, MGA, TRIP11, HEY1, TFE3, RAD51B, BCL11B, FH, RD3, FANCF, ROBO2, SFRP4, HOXA11, KL, GRIN2A, CBL, KIAA1549, H3C2, KDR, JAZF1, NFIB, RLF, WIF1, NTRK3, PRPF40B, ASPSCR1, CCND1, MYC, CARS1, MN1, PMS2, SMARCB1, MTA1, ARHGAP26, GOLGA5, KMT2D, SLC34A2, CLTC, ALK, MED1, HNF1A, CDK12, PIK3CB, AR, SALL4, BCL11A, ERCC3, XPO1, CNTRL, CRTC1, FNBP1, ATIC, KRAS, ATRX, FLCN, SF3B1, DDX3X, AMER1, TNFAIP3, NAB2, NIN, CHD7, ARHGEF12, BCL9L, SS18, CHST11, ETNK1, LZTR1, TGFBR2, LRIG3, GC, CDK4, PRKACA, ECT2, BCL3, LMO2, MYOD1, POLG, ZNF384, RET, AFF4, ERBB4, PDCD1, HERPUD1, ATR, DDX1, SND1, MLLT10, PTCH1, EWSR1, AKT3, PAX5, ARC, CIITA, FSTL3, NOTCH2, MALT1, MET, A1CF, CIC, SMO, HIC2, FEN1, ARID1A, ERBB2, AFF1, PHOX2B, MNX1, PRF1, TERT, ZNF19, PPFIBP1, ARNT, BCL9, SF1, KAT7, DDB2, NUP214, WRN, SI
Column: 41525_2021_229_MOESM2_ESM.xlsx-Supplementary_Data_1d-Unnamed_18
Caption: Table **1**  Supplementary Data 1

Genes (813): REL, F2, CER1, NFKBIE, ACSL3, GC, DDR2, EPHA3, JAK2, OMD, SETD2, RCE1, HOXD1, NACA, WNK2, RUNX1, RCC2, SMAD2, MET, CHST11, FLT3, AK3, FAM131B, RGPD3, DCT, SF1, CTNNB1, PPARG, ZNF3, RNF4, ERCC5, DNAJB1, HRAS, PRKCB, CHD2, RPL22, CIITA, TERT, PDGFRB, GNAS, LSM14A, BCL2L1, PSIP1, IK, RPL10, GRM3, AR, FAH, HNRNPA2B1, POT1, FGFR1, VHL, MYCL, MYH1, TBL1X, RHOA, MYB, FIP1L1, TMEM127, PAX3, TPM4, SMO, SLC34A2, CNTRL, BCL11A, CXCR4, ATP2B3, CARS1, CCNC, EED, BCL2, ZNF19, PCBP1, SLC45A3, NFIB, EIF3E, NTHL1, BRCA1, CBFB, MAF, ALB, DROSHA, CP, SALL4, MN1, BCORL1, ABI1, MLLT11, ARHGAP5, SRSF3, KIF5B, MALT1, SMARCB1, CDK1, CD209, EP300, CCND3, ZBTB16, BRAF, FLCN, BUB1, FLT4, LCK, CYSLTR2, HEY1, PDCD1, HOXA11, BIRC3, EZH2, DUX4, GATA1, PRCC, AXIN2, GATA3, STK11, FHIT, RD3, EGFR, NFKB2, BMPR1A, ZNF2, CASP8, POLG, PICALM, CSF1R, SYK, ASPSCR1, WDCP, BTG1, MLLT3, IL7, CREB3, STRN, CNOT3, CA4, LZTR1, TET2, NPM1, LASP1, ATF1, RECQL4, KMT2C, EML4, RAP1GDS1, CAMTA1, MLLT10, SKI, CCDC6, MUTYH, ERBB4, SMARCA4, CLIP1, FUBP1, BCR, TFRC, PMS2, NCOA4, FOXO1, EBP, CBLB, NKX2-1, TBXT, LARP4B, H3-3B, ATIC, SF3B1, RHOH, CHD7, PCM1, RP1, CD2, SMAD3, MTOR, POLD1, KIT, NUTM1, TGFBR2, IL6, RAD21, CBL, FGFR3, KLF6, GOPC, MPL, PSD, CTNNA2, PTPN11, BRIP1, BCLAF1, MLLT6, TMPRSS2, SFPQ, CARD11, ARAF, CACNA1D, KMT2D, TPR, TNFAIP3, CSMD3, NRG1, LMNA, DNM2, ZEB1, DCAF12, PC, LMO2, PDC, JUN, CDKN1B, HLF, CA2, ARHGAP26, VTI1A, ROBO2, ARID1A, IL2, VAV1, FLNA, MAP3K1, NSD3, SFRP4, FOXO3, KDM6A, AFF3, TG, WAS, PRF1, USP6, KNSTRN, FBL, SH3GL1, FANCF, JAK1, PPP2R1A, AIP, ERCC2, SHTN1, SSX4, CCNB1IP1, MTCP1, DDX6, F12, NRAS, CS, NBEA, CRTC3, CEP43, ACKR3, PIK3R1, PTPN1, FEN1, NUP98, CIC, ARC, CDH10, TAT, MGA, USP8, C7, EXT2, FANCG, MYD88, KAT6B, BIRC6, CDH11, CREB1, FAT1, ATR, LAT, EWSR1, FAM47C, PTPRK, POU2AF1, NCOA2, GK, CDX2, MECOM, DNMT3A, LMO1, SS18L1, SMARCD1, ASXL1, PREX2, ZNF479, ELK4, RAN, CHCHD7, FOXO4, TCF12, ZRSR2, TLX3, MLLT1, DCD, TFE3, KDM5A, WT1, COA1, MB21D2, HMGA2, HERPUD1, MYH11, TCF3, ZNRF3, CD7, GATA2, NT5C2, FGFR4, FGFR2, CREB3L1, LRP1B, BCL7A, KAT6A, CRLF2, SUZ12, SMARCE1, HNF1A, TNF, DGCR8, KLK2, ECT2, RAD51B, CHIC2, BRD3, LEF1, TAF15, WIF1, NSD2, MSN, MITF, TH, BCL9, XPC, HOXA1, THRAP3, QKI, SPEN, SOX2, FH, ERG, CSF3R, POLQ, BCOR, CD79A, LYL1, ROS1, FOXR1, COL3A1, TF, ERBB3, SDC4, SDHD, RALGDS, DDX3X, NCOR1, ETV1, HOOK3, FOXA1, PDGFRA, BTK, TK1, SDHB, SS18, MDM4, RSPO3, EPAS1, PER1, CDC7, DRG1, BLM, FANCE, SIRPA, TNK1, MSI2, CCR7, KRAS, LIFR, ETV4, ARHGEF1, FBLN2, NCOA1, MYCN, FNBP1, SETBP1, PALB2, CCND2, CRNKL1, GOLGA5, RNF2, P2RY8, MAP2, TP63, PIK3CA, POU5F1, C5, PTPN13, TBP, PF4, ANK1, CDK6, PTPRB, NOTCH1, PML, PRDM16, CHEK2, RSF1, PHF6, EIF1AX, IL21, PDCD1LG2, AXIN1, JAZF1, F5, IDH1, PAX8, PRPF40B, HIP1, ZNF331, PPP6C, TNFRSF14, FAM135B, MED1, IL7R, LRP1, TBL1XR1, SSX1, MED12, PBX1, DDX10, ITK, TLX1, CNBD1, CDKN2C, CCR4, ACSL6, FCRL4, SRGAP3, ARID2, CHD4, GAS7, ETNK1, FANCA, CLTC, STAT6, UBP1, AFF1, UBR5, SPOP, IST1, CHST1, CTNND2, OXR1, F7, RHO, TRIM33, MT3, XPA, ABL2, DICER1, NUTM2A, ERC1, NFE2L2, KL, DDB2, RARA, TCEA1, ATP1A1, ELF4, MAML2, TRIM27, ID2, TRIM24, NFE2, NBN, TSHR, ETV5, KDR, NONO, YWHAE, ARNT, CDC6, MEN1, ELF3, MAP2K4, EXT1, MRTFA, TP53, OLIG2, PTK6, FUS, ATRX, PHOX2B, CD74, BCL6, HMGA1, FLI1, AFF4, ALDH2, STAT3, KEAP1, TEC, AMER1, RAC1, PTPRT, SP1, H3C2, PMS1, CNTNAP2, COL2A1, PRDM2, STAG1, FOXL2, GRIN2A, NF1, MUC1, KDSR, NTRK1, SPECC1, BUB1B, HIF1A, ASXL2, HOXD13, STAG2, RBM10, KNL1, IKZF1, RB1, BCL11B, FSTL3, MSH6, CSF1, PDE4D, MT2A, THRA, KTN1, RAF1, CRTC1, MAX, SDHA, TET1, C2, PIM1, GPHN, CBFA2T3, CCNB1, DDX5, ZMYM3, CCNE1, FST, WRN, YOD1, KIAA1549, HLA-A, PRDM1, MAL, LCP1, DEK, AKT3, AKT1, BCL3, SDHC, SDHAF2, ZNF429, WWTR1, BMP5, FIBP, CYP2C8, NF2, ELL, GMPS, HOXA13, ARHGEF12, PDE4DIP, RET, HMGN2, TFPT, ARID1B, IDH2, PRRX1, SND1, AKAP9, IRS4, S100A7, BRD4, SET, CR1, NCOR2, TRIM3, TAL2, TSC1, MLH1, DDIT3, RIN2, WWP2, FOXP1, ERCC4, CDC73, HOXC11, RDM1, ZNF521, CYLD, MB, MAPK1, CSF3, CTCF, TRRAP, NIN, PLAG1, PAFAH1B2, B2M, FANCD2, ATM, ERBB2, A1CF, PAX5, RABEP1, H3-3A, MNX1, EZR, CANT1, RGS7, HSP90AB1, CEP89, PARG, RAD51, PRKAR1A, SUFU, FES, STIL, RBM15, RNF213, TNC, CUX1, FAS, ELN, CLP1, BCL9L, MDM2, DCC, PRPF4, EN1, ZCCHC8, NR4A3, HOXA9, ETV6, CDH1, ZFHX3, CDK4, LARP4, RMI2, NUTM2B, F3, HR, RNF43, C3, TFEB, CUL3, IKBKB, COL1A1, TFG, BARD1, TOP1, LRIG3, TBX3, SP6, SMC1A, SSX2, BCL2L12, BRCA2, MUC16, HSP90AA1, PTCH1, ACVR1, NOTCH2, RUNX1T1, CD274, MMUT, EPHA7, EGF, PDGFB, ZNF384, CBLC, PTPN6, TRAF7, AKT2, APC, NCKIPSD, TPM3, TCL1A, TRIP11, MAP2K1, ALK, NUP214, MLF1, AFDN, COX6C, CD28, EPS15, STAT5B, KMT2A, FAT3, TCF7, CA1, TENT5C, RANBP2, TAL1, BCL10, SI, PLCG1, KDM5C, ACVR2A, GNAQ, NAB2, CDKN1A, MAP3K13, APOBEC3B, XPO1, SH2B3, SRC, FBXW7, CDKN2A, ESR1, TCP1, APOB, PTPRC, AMT, AK2, FKBP9, GNA11, CD27, HIC2, RPL5, PTEN, LPP, PIK3CB, DAXX, JAK3, MYH9, MYC, NSD1, CTNND1, EBF1, TAF1, NFATC2, CREBBP, ECT2L, MYOD1, TNFRSF17, ITGAV, FCGR2B, CDH17, SP8, IL21R, PPM1D, NTRK3, LSM1, RSPO2, FAT4, KAT7, DCTN1, MYO5A, DDX1, TRIM2, PABPC1, HOXC13, ID1, ERCC3, GPC3, RECQL, MAFB, KCNJ5, MUC4, PRKACA, TCF7L2, PBRM1, SBDS, CLTCL1, NUMA1, MTA1, FBXO11, ISX, CDK12, C6, CD79B, EIF4A2, SGK1, CCND1, ABL1, LHFPL6, HOXD11, PPFIBP1, GLI1, TSC2, SMAD4, PAX7, TNN, MAP2K2, BAP1, AK1, NDRG1, KLF4, UTY, FANCC, ZBTB1, CREB3L2, IRF4, IL6ST, CALR, MSH2, RPN1, RLF, OTC, POLE, DCAF12L2
Column: 41525_2021_229_MOESM2_ESM.xlsx-Supplementary_Data_1e-Unnamed_3
Caption: Table **1**  Supplementary Data 1

Genes (778): TFPT, TEC, SPOP, TBL1XR1, PICALM, IL6, DDX6, UBP1, AXIN2, NUTM2B, CYLD, CTNND1, RABEP1, CA4, QKI, DNM2, RGPD3, NRAS, HIC2, CEP43, PIK3R1, ZMYM3, OTC, ASXL1, GRM3, HOXA11, CRTC3, ZNF331, IRS4, STAT5B, STAT3, MSH2, SDHD, CCDC6, NUTM1, ERCC2, PTPRT, FAH, DCC, HOOK3, SEPTIN9, STAG2, C3, CHST11, PABPC1, IDH1, RAD51B, XPO1, MSN, ACSL6, GNA11, DRG1, IKBKB, TBP, LEF1, FBXW7, GNAQ, GRIN2A, LZTR1, ZNF19, ETV6, FAM131B, CHIC2, KLK2, CCNB1, PDE4DIP, KAT6B, SMC1A, TRRAP, BCLAF1, RPN1, BRD3, DCT, SLC45A3, TAL1, ZNRF3, CCR4, SP1, MYC, RPL5, SDC4, PDCD1LG2, CYSLTR2, SH3GL1, SUFU, GAS7, ERBB2, FCRL4, CYP2C8, LMNA, IK, BUB1B, EP300, CNTNAP2, MTOR, SBDS, MLLT3, KAT6A, PHOX2B, NOTCH2, EPHA7, LRP1B, DICER1, FAM47C, JAK3, CBLC, HOXA1, APOB, FHIT, SMAD4, ATIC, SS18, PRRX1, ERBB4, MSH6, MAP2K2, STRN, PPARG, TRIM3, SH2B3, MSI2, FANCG, TH, NACA, EGF, ARID1A, TRIP11, LARP4B, EIF4A2, SMAD2, RSPO2, HRAS, ETV4, KRAS, NFKBIE, BRAF, JAZF1, RD3, RPL22, PRKCB, AK1, TNFAIP3, BCOR, SET, SF3B1, AFF1, SP8, IDH2, TSC1, COX6C, CHST1, FSTL3, MUC4, AFDN, STK11, LMO1, XPC, TAT, BRCA2, EGFR, FOXO1, NUP214, EBP, TMEM127, TP53, PDGFRB, CARS1, RUNX1, NTHL1, C5, SRC, LRP1, ASPSCR1, RNF213, PTPRB, KDSR, VHL, NF1, MLLT11, BCR, C7, ATR, IRF4, AKAP9, F2, BAP1, IL7R, IST1, KLF6, HIF1A, RSPO3, KIT, CIITA, POT1, F5, SETBP1, CD2, CDK6, CSF3, RDM1, TCP1, A1CF, H3-3B, FES, MET, ERG, NT5C2, FUBP1, CA2, CDK1, DDIT3, CEP89, YWHAE, BARD1, PBX1, TRAF7, FEN1, PARG, MNX1, PTPRK, ERBB3, TMPRSS2, BMPR1A, SSX1, IL21, WWP2, SKI, BRCA1, FGFR3, COL1A1, FOXO3, TCF7, TPM4, HR, RBM15, SMO, MYO5A, CDH11, FANCA, SPECC1, DAXX, DCAF12L2, JAK2, POLQ, RIN2, MUTYH, SRGAP3, HOXD11, KIF5B, BCL6, CD27, ARID2, FANCC, JUN, GPC3, COA4, SS18L1, NFKB2, IL6ST, MMUT, GOPC, EPS15, CD79A, PTPRC, SMARCB1, SOX2, NPM1, CTNNB1, AK2, LIF, TBXT, NCOA4, ISX, ETV5, ARC, PPP6C, MAML2, PRF1, NFE2, RECQL, CBLB, GNAS, CRLF2, CBFB, PDGFRA, BCL9, ACVR2A, NSD2, ARHGAP26, TPR, TNFRSF14, TRIM2, TET1, TSHR, ALB, MAF, PPP2R1A, RAP1GDS1, TSC2, RANBP2, MED12, GOLGA5, KNL1, MUC16, ROBO2, ARAF, SGK1, RALGDS, CRTC1, CP, CTNNA2, IL21R, CLP1, AR, WWTR1, CLTCL1, PALB2, FAT3, NCOA2, SP9, BCL2L1, ZNF479, PTPN13, ZBTB16, C2, NF2, SLC34A2, PTPN11, DNMT3A, FBXO11, ERCC4, NCKIPSD, PAX8, MAP2, AKT1, EZR, BMP5, CASP8, SEPTIN6, CTCF, KDM5A, CDKN1B, KDR, DEK, ZNF429, POLE, FAM135B, CRNKL1, FBL, DNAJB1, BCL3, HEY1, HNF1A, WIF1, ERCC3, ACKR3, NR4A3, BCL11A, RARA, ATRX, LIFR, RCE1, FAT1, SSX4, CHD2, CREB1, MAP2K4, PIK3CB, HOXC13, ZEB1, FGFR2, CDKN2A, RGS7, TCF7L2, TOP1, APC, PRDM1, ELN, TFEB, PMS2, SP6, MYH1, FLT4, FBLN2, SFPQ, ERC1, TFE3, MLLT1, UBR5, BCORL1, KAT7, SDHB, RNF43, ECT2, EED, ACVR1, CNTRL, SHTN1, DDX3X, CD209, EIF3E, PSIP1, EXT1, GPHN, PPFIBP1, CDK12, CA1, EZH2, CSMD3, PAX3, B2M, RHOH, PML, KMT2C, HMGA2, CANT1, TNN, IKZF1, RAD21, NSD3, MEN1, ACSL3, EN1, PREX2, NCOR2, CAMTA1, DGCR8, NBN, CCND3, UTY, PRPF40B, TK1, SUZ12, USP8, MDM2, NTRK1, NKX2-1, P2RY8, FIP1L1, SFRP4, KEAP1, WRN, H3-3A, CDC6, MAP3K13, ZFHX3, APOBEC3B, AMT, BUB1, PRKACA, BCL7A, SI, ASXL2, S100A7, TF, SIRPA, TAF15, F7, NTRK3, CDC73, NIN, LPP, BIRC3, BRIP1, TCF3, COL2A1, TG, NUMA1, CHD4, ITK, STIL, USP6, ATP1A1, CD7, MALT1, LCK, MAX, ERCC5, MLF1, ZNF2, CIC, GATA1, NRG1, TLX1, CUX1, THRA, ELK4, BLM, FKBP9, SMARCE1, OLIG2, LASP1, MYH9, KNSTRN, EWSR1, CS, C6, ABL1, HOXD13, PDCD1, TCF12, FGFR4, ARHGEF1, WAS, VAV1, NOTCH1, ELF4, NCOA1, KMT2D, LSM14A, FNBP1, ESR1, RECQL4, POLD1, TP63, RSF1, KTN1, CHEK2, FANCF, MAFB, TLX3, CTNND2, CSF1R, ALK, KMT2A, PTPN6, ID1, FIBP, NFIB, FGFR1, CR1, CALR, AFF4, CDC7, HERPUD1, RLF, CCNC, NBEA, LAT, NONO, PC, CNOT3, PER1, ZNF3, TET2, PTPN1, MYCL, PRDM16, DCTN1, WNK2, PRDM2, TBX3, CCND1, LMO2, FUS, AK3, KDM5C, FAT4, RCC2, CLIP1, CDH1, ARHGAP5, CREBBP, TBL1X, HLA-A, ECT2L, BRD4, FLCN, PAFAH1B2, EPHA3, FLT3, HOXA13, CCND2, FOXO4, FLI1, KL, ITGAV, PTCH1, GMPS, TNK1, TAF1, POU2AF1, CER1, EXT2, RUNX1T1, DCAF12, TAL2, HSP90AB1, RB1, ETV1, BIRC6, CCNE1, EPAS1, ARHGEF12, MECOM, AXIN1, NUTM2A, NFATC2, ATM, MB21D2, CD74, NCOR1, PCM1, ROS1, YOD1, CDH10, KDM6A, MLLT6, MYB, OXR1, NAB2, PF4, TERT, DDX5, BCL10, SOCS1, HOXD1, SMARCA4, ABL2, FOXR1, NDRG1, PDE4D, PLCG1, MPL, ETNK1, CSF1, CDKN1A, SMARCD1, BCL2, NUP98, DROSHA, FCGR2B, SALL4, BCL9L, GC, CREB3L1, DDR2, JAK1, FANCE, TRIM33, EBF1, PLAG1, ZBTB1, MLH1, PTEN, MUC1, BCL2L12, SYK, TRIM27, DDB2, HOXC11, GK, PBRM1, HOXA9, AKT3, GLI1, WT1, AFF3, MYCN, PMS1, ELL, THRAP3, CHD7, PPM1D, MED1, TGFBR2, PDGFB, DDX10, CACNA1D, PRCC, CCR7, TENT5C, RNF2, SF1, HNRNPA2B1, CREB3L2, BTK, PCBP1, CUL3, KIAA1549, PSD, SPEN, TNC, CBFA2T3, WDCP, MAP2K1, ATP2B3, PTK6, MTA1, POU5F1, RET, SMAD3, SND1, FAS, ARNT, SEPTIN5, PRPF4, PRKAR1A, LARP4, NSD1, LHFPL6, CDX2, RHOA, PIK3CA, MITF, MDM4, PHF6, MRTFA, LRIG3, MYH11, AMER1, PAX5, KLF4, XPA, RBM10, LYL1, FST, GATA3, BCL11B, NFE2L2, ZCCHC8, CDH17, FOXP1, CREB3, HSP90AA1, ABI1, ANK1, LCP1, FH, ALDH2, CDKN2C, VTI1A, CBL, REL, H3C2, RAF1, CNBD1, CDK4, AKT2, ARID1B, CARD11, EML4, FLNA, CLTC, POLG, HLF, TFRC, STAG1, CSF3R, MGA, DDX1, FOXA1, SDHA, COL3A1, GATA2, RAD51, PAX7, FANCD2, F12, ELF3, ZRSR2, ZNF521, MN1, ZNF384, MLLT10, FOXL2, HIP1, RP1, PIM1, TRIM24, KCNJ5, STAT6, RPL10, PWWP2A, MAP3K1, TCEA1, SETD2, OMD
Column: 41525_2021_229_MOESM2_ESM.xlsx-Supplementary_Data_1e-Unnamed_6
Caption: Table **1**  Supplementary Data 1

Genes (784): C6, WWTR1, CHD2, PIK3CA, TCL1A, EP300, F12, SDHC, CCNB1IP1, PPM1D, GATA1, DCTN1, CDC73, EPS15, ZNF479, PSIP1, RNF43, PTPRC, ISX, RSF1, MAP3K13, SDHB, AMT, SDC4, PPP6C, KCNJ5, CNOT3, CA1, LMO1, FAH, PDE4DIP, RPN1, RECQL, BUB1, SYK, DDX6, PRKCB, CP, POU2AF1, TCF12, TCF7L2, FLT3, PRDM2, DNMT3A, HMGN2, MT2A, MYOD1, XPO1, IL21R, FANCG, KDM5C, MMUT, HSP90AB1, XPA, DDR2, TAF1, KNL1, BCL10, ELL, MLLT1, LIFR, KLK2, SHTN1, CHST11, OTC, FNBP1, CCND2, MYB, ETV4, MED1, JAZF1, CD28, TAT, ECT2, RALGDS, CDH10, CHEK2, RSPO2, MB21D2, FOXR1, CTNNA2, PDGFB, TERT, RUNX1T1, PMS2, ERCC4, IL21, FANCE, THRAP3, ID2, ASPSCR1, HOXA1, PIK3R1, RAF1, PAFAH1B2, PICALM, ACSL6, NCOR1, EGFR, SUZ12, CSMD3, KL, ALK, TAL1, SMARCA4, NPM1, STRN, NUTM2B, RDM1, RET, MN1, GPHN, PPARG, CARD11, RGS7, CA4, NF1, SMO, NCOA4, GNAS, MLLT10, CEP43, RNF4, BCR, NTRK3, AKAP9, FUS, UBP1, PLAG1, KIF5B, A1CF, SRGAP3, CHCHD7, SMARCE1, SF1, IST1, BTG1, TGFBR2, ERBB3, POU5F1, COA1, TET1, HMGA1, TMPRSS2, KLF6, ELF4, TFG, ABL2, HOXD13, FLI1, CTNND2, MECOM, GMPS, SETBP1, NACA, SBDS, STAT5B, POLG, SMARCD1, BIRC3, STIL, NRG1, ETV5, MTOR, BCLAF1, ITK, FAT3, ALDH2, STAG2, CNBP, SFRP4, SIRPA, LSM1, RCC2, U2AF1, ACKR3, WIF1, CUL3, PDE4D, RANBP2, CD2, PTK6, EWSR1, MLH1, AIP, MSH2, KIAA1549, PREX2, WRN, RCE1, AR, KEAP1, ABL1, DAXX, HIP1, CDK6, SLC34A2, MUC4, KDM5A, EIF1AX, FES, KAT7, CBLB, ZNF521, PAX5, MEN1, CLTCL1, NSD2, TH, LZTR1, RAP1GDS1, ARNT, DDX3X, COX6C, PARG, ZBTB16, DGCR8, ERBB2, KAT6A, SEPTIN9, IL2, PMS1, TF, NF2, DNM2, EPHA7, ACVR1, CCND1, FGFR4, ESR1, CIITA, CHIC2, MUC1, PTPN11, LCK, MALT1, LRP1, BCL9L, NSD1, ARHGAP5, CDX2, SFPQ, TFPT, PC, CDH11, TCP1, FST, NT5C, MRTFA, ERG, TBL1X, EZR, ERCC3, CRTC3, TET2, ID1, RAD51, PTPN1, FGFR2, GRM3, RPL5, AK2, RPL22, TCF3, LEF1, HOOK3, PDCD1, CDK4, ARID1B, PF4, PRCC, PTPRT, AKT2, RMI2, USP6, COL3A1, KDSR, NUP214, MAX, VHL, CDKN2A, AFDN, PCM1, PTCH1, FAM135B, CDK12, PTPRB, ITGAV, EBF1, IDH1, BUB1B, TFEB, SETD2, CDKN2C, APOBEC3B, VAV1, CD209, FBLN2, ZNF2, EZH2, FUBP1, KRAS, ANK1, ATRX, STAG1, CNBD1, SMAD4, TMEM127, FHIT, ACVR2A, MGA, CD274, CD74, TRIM3, TNFAIP3, DCC, C5, SGK1, FSTL3, QKI, MAP3K1, CREB3, FLCN, YOD1, LAT, MYH11, ARAF, RNF213, KMT2D, ACSL3, MYH1, FBXW7, PTPRK, ARID2, BCORL1, EIF1, WDCP, PHOX2B, PML, CLTC, MITF, AXIN1, LASP1, FGFR1, LSM14A, NDRG1, MUTYH, CARS1, PTPN13, SND1, TRRAP, BIRC6, MB, RBM10, ZNF19, FOXO1, MAP2K1, LIF, MED12, DNAJB1, RAN, LRP1B, TLX3, C7, PLCG1, PRF1, CD79A, CD7, MTA1, RUNX1, H3-3A, JAK3, LCP1, NFATC2, DDX10, EPHA3, SDHAF2, SMARCB1, RGPD3, TFRC, TNFRSF14, PIM1, CYLD, IK, PBRM1, MLF1, DEK, BCL6, PRPF4, FANCD2, SP8, MAL, FCRL4, FH, BRIP1, F3, NCKIPSD, ROS1, ZNF331, STAT3, ZNRF3, NFKBIE, CBL, SH3GL1, P2RY8, IL6ST, MPL, SKI, IL6, FOXO4, POLE, NIN, KLF4, UTY, HIF1A, FAT1, EPAS1, TSC2, HOXD1, FANCA, SPEN, KAT6B, NUMA1, MAP2K2, MAP2K4, BCL9, LARP4B, SI, CBFA2T3, GPC3, RAD21, LMO2, NFIB, SSX2, CANT1, PPFIBP1, CSF1, TPM3, BCL11A, PDCD1LG2, CDKN1B, CREBBP, STAT6, FLT4, TRIP11, REL, HSP90AA1, PRDM16, GLI1, POT1, SMC1A, CTNNB1, ELN, OXR1, B2M, WT1, NFE2L2, NONO, CCNB1, DDB2, HRAS, JAK2, SF3B1, DDIT3, TNN, PIK3CB, PAX8, CACNA1D, EGF, SPOP, ERCC2, TNF, MYD88, SALL4, ZFHX3, ASXL2, CAMTA1, HNF1A, CCNE1, SRC, CLP1, PHF6, H3-3B, AFF4, BCL7A, MYC, TRIM24, CHD4, EXT2, ABI1, BCL2L1, MAP2, ERC1, GATA2, BAP1, BRCA2, SEPTIN6, DDX1, POLQ, KIT, HIC2, MUC16, EML4, MYO5A, CSF3R, PPP2R1A, STK11, HNRNPA2B1, PRRX1, TENT5C, BRAF, ERBB4, JAK1, MDM2, TRIM2, APC, USP8, NUP98, TP63, DCT, BTK, ETV6, NRAS, ARHGEF1, RIN2, RECQL4, FAT4, TRIM33, LYL1, CTCF, NUTM2A, HERPUD1, NR4A3, LPP, ATF1, HLF, ZMYM3, KMT2C, UBR5, CCNC, SDHD, AFF1, POLD1, ATR, RB1, EED, VTI1A, TPM4, GRIN2A, RAC1, TK1, CA2, CUX1, AK3, CEP89, HMGA2, FGFR3, FKBP9, NOTCH1, AKT3, ZRSR2, FIP1L1, TRIM27, BRD4, FOXP1, LARP4, RBM15, ATP1A1, MSH6, CCDC6, CDH1, TBL1XR1, SEPTIN5, PDGFRB, TBXT, IL7, BARD1, CCND3, PABPC1, GC, ETNK1, TEC, PRDM1, ARHGAP26, F5, BCL11B, MSN, TP53, F7, GK, RHOH, F2, NCOR2, FLNA, ASXL1, RLF, C3, DCAF12, ATIC, RARA, ZNF3, DICER1, TG, RABEP1, PER1, PSD, PRKACA, SP1, ZCCHC8, PDGFRA, EXT1, GNA11, NCOA2, TLX1, MDM4, NUTM1, YWHAE, AK1, MET, RSPO3, BRD3, NOTCH2, ELF3, CRNKL1, CRLF2, FIBP, FAM131B, CBFB, CDKN1A, KTN1, GNAQ, PRKAR1A, DROSHA, GAS7, AXIN2, NTHL1, KDM6A, WAS, MLLT6, CCR7, RAD51B, TAF15, FAS, CTNND1, C2, PAX3, PAX7, ZEB1, SRSF3, WNK2, PBX1, SSX1, ERCC5, THRA, CDK1, LHFPL6, KMT2A, IL7R, BRCA1, FBL, NTRK1, NFKB2, XPC, CDH17, NSD3, ELK4, MAPK1, LMNA, BCL2L12, RNF2, TOP1, SP6, CRTC1, SDHA, ZBTB1, NT5C2, SS18L1, AFF3, PDC, TFE3, ETV1, DDX5, TNK1, CYP2C8, AKT1, GATA3, CREB3L2, CSF3, SPECC1, LRIG3, ECT2L, SUFU, PTEN, RHOA, TSHR, FBXO11, CALR, CREB1, DRG1, BLM, SMAD3, ZNF384, COL2A1, MNX1, CS, ZNF429, TCF7, MYH9, MAML2, NBN, BMPR1A, TBX3, KDR, CD79B, DCD, TSC1, ARID1A, TNC, GOLGA5, IDH2, ALB, TRAF7, CDC7, FANCC, ATM, CASP8, PALB2, CLIP1, TBP, NCOA1, MT3, CNTRL, FCGR2B, WWP2, COL1A1, CIC, PTPN6, MLLT3, IRF4, CDC6, HLA-A, CSF1R, HEY1, RP1, BCL2, EIF3E, BMP5, APOB, SMAD2, RPL10, NBEA, EBP, IKZF1, CNTNAP2, HR, KNSTRN, MTCP1, GOPC, RHO, CD27, SH2B3, TPR, TNFRSF17, CHD7, SLC45A3, PRPF40B, SS18, CREB3L1, TCEA1, EIF4A2, FOXO3, ATP2B3, CBLC, BCL3, IKBKB, ROBO2, CR1, NAB2, SET, CXCR4, MSI2, BCOR, ARHGEF12, RD3
Column: 41525_2021_229_MOESM2_ESM.xlsx-Supplementary_Data_1e-Unnamed_9
Caption: Table **1**  Supplementary Data 1

Genes (602): STAG1, EGF, HLA-A, TCF7L2, RCC2, ABL2, NOTCH2, ITK, ACVR2A, ARHGEF12, RNF43, CCNC, CR1, BUB1, BCL2, NFKBIE, ERBB4, COL3A1, SS18L1, PDCD1, RARA, LMNA, CCR4, FAS, NUTM1, SI, EML4, KDR, DEK, ITGAV, PDCD1LG2, PDC, TP63, PRKAR1A, PAX5, IKZF1, PAX3, DCD, WT1, USP6, KDM5C, AMER1, NFE2, KDSR, ERC1, TSHR, CCND1, TAF1, MGA, MYO5A, BLM, ZNF429, NR4A3, P2RY8, YWHAE, CNOT3, LCP1, FOXP1, PRRX1, PIK3CA, ELF4, EXT1, MB, SDHA, SKI, ZNF331, RAF1, CRTC3, CDKN1A, LPP, CDH10, TP53, PAX7, JAK3, DICER1, ELF3, NCOR2, ELN, KAT6B, KDM5A, MAML2, PABPC1, PSIP1, RANBP2, GPHN, PTPN6, BCL9, CBFA2T3, GAS7, TENT5C, EIF1AX, DCT, DDX3X, AFF4, BARD1, RABEP1, CDK1, RAP1GDS1, FOXL2, PC, CD79B, ACSL6, PLCG1, ARID1A, CYLD, ZNRF3, ANK1, FUBP1, IRS4, A1CF, ALDH2, PPFIBP1, IK, CXCR4, LASP1, MED1, ARC, CYP2C8, HIP1, LZTR1, ATP1A1, PRDM2, TNFRSF14, DCC, BRD4, SMARCB1, PSD, JAK1, NRAS, PICALM, BAP1, ABL1, EED, PRKCB, CER1, ISX, LARP4B, ETNK1, RBM10, LSM14A, EIF3E, IL7, ZNF3, DNMT3A, MAX, BRIP1, HOXA13, POLQ, SMAD4, NCOA1, MLLT11, MLH1, CP, ELL, WWP2, SRC, RNF4, FANCF, TNC, BCL10, SIRPA, PRDM1, TBL1X, ARHGAP26, LHFPL6, BCOR, MSN, HOXA11, MYCN, AKAP9, SPEN, CDC73, CLTC, TMEM127, EZR, HOXD11, QKI, SALL4, ERBB3, NFIB, FOXO1, RMI2, MEN1, FAM131B, CD7, FUS, GC, LIF, LEF1, HOXA1, PTPRC, CARD11, SBDS, NIN, MSH6, KAT7, CTNNA2, PTPRK, CIITA, TPM4, ROS1, FHIT, DRG1, TPM3, CHD7, IL21R, ARID2, DAXX, TBX3, ARHGAP5, CHST1, ROBO2, TCF12, MALT1, TNF, COA1, MAP2K1, BCR, LRP1, HOXC13, ASXL1, TAT, MAP3K13, KIAA1549, MAL, CHD2, ARNT, SND1, SMARCE1, THRA, UBR5, KLK2, ACKR3, CDKN2C, AFF1, PIK3R1, WWTR1, CTNND1, NSD1, CD209, HOXA9, ERCC3, ERCC5, ZMYM3, TRRAP, CHST11, RSF1, SF1, XPA, TBP, CHIC2, ACVR1, PDE4DIP, PRDM16, EPHA7, MUC16, TCEA1, HMGN2, IRF4, RUNX1T1, HIC2, AR, SMAD2, KTN1, RAD21, ABI1, RUNX1, HOOK3, RET, ESR1, ETV1, DGCR8, SEPTIN6, TCF7, FOXA1, RPN1, KCNJ5, FOXO3, AMT, RNF213, ECT2, SLC45A3, PDE4D, MT2A, TK1, CD2, VTI1A, ARAF, CREB3L1, NTRK3, IDH2, PTEN, CCNB1, TRIM2, CD28, YOD1, CEP43, BCL2L1, EBF1, CACNA1D, CCNB1IP1, HNF1A, BIRC6, RPL10, RSPO3, JAZF1, SP1, CSMD3, LMO2, EGFR, LSM1, CEP89, SLC34A2, C6, MN1, CCND2, ZNF2, SS18, CDX2, SET, PCM1, IL7R, BRAF, FCRL4, TGFBR2, CCDC6, TRIM33, STAG2, ASPSCR1, SUFU, KAT6A, C5, FANCD2, FGFR4, UBP1, KLF6, CNBP, BCL9L, MECOM, NUP214, BTK, ETV6, MYH9, ATRX, CBL, FEN1, DNM2, FAT1, SFRP4, PPP2R1A, KMT2A, GOPC, CREBBP, CS, TEC, KLF4, HOXC11, TLX1, BCL3, MLLT3, SOX2, KMT2D, BCORL1, SRGAP3, MYB, NUTM2A, MDM2, AXIN2, ATR, FLI1, CBFB, PTPRT, NF1, RAC1, EPAS1, KRAS, TRIM27, SMAD3, MAFB, RALGDS, EPS15, FST, TCP1, GATA3, MYC, MYOD1, LRP1B, SDHC, RIN2, ZNF521, TPR, POU2AF1, LARP4, FBL, FCGR2B, EIF1, PCBP1, SDHB, TAL1, CUX1, AKT3, MT3, HERPUD1, CSF3R, XPC, PTCH1, NONO, HNRNPA2B1, KEAP1, BIRC3, PAX8, ERCC2, PF4, SMARCD1, RBM15, DCAF12, C3, SDC4, CARS1, BMPR1A, TFE3, RGPD3, CALR, AKT2, FNBP1, BCL11A, PDGFRA, TSC1, BCL2L12, F3, BUB1B, RSPO2, FGFR1, RGS7, SMC1A, IST1, FGFR2, CDH1, ETV5, GPC3, APC, EP300, CTNND2, MB21D2, SH2B3, CREB3L2, CSF3, DDX5, AKT1, THRAP3, STAT6, DDX10, GRM3, DNAJB1, TBL1XR1, SPOP, TET1, CDH11, CANT1, HLF, BCLAF1, TNFAIP3, C7, TRIM24, BTG1, EBP, IL2, ID1, BCL7A, FBXW7, RHOH, GRIN2A, FOXO4, CAMTA1, SUZ12, PALB2, FBLN2, CDKN2A, ARID1B, WIF1, TRIM3, BMP5, KIT, TOP1, BRD3, NKX2-1, RCE1, GLI1, MUC4, AFF3, TBXT, S100A7, MAF, VHL, GNAQ, XPO1, SMO, CSF1R, NF2, ERCC4, PHF6, MLLT1, NFKB2, HOXD1, DDB2, APOBEC3B, PDGFB, SEPTIN9, CTNNB1, CHD4, FGFR3, SF3B1, RNF2, HIF1A, SGK1, ASXL2, PDGFRB, MMUT, PLAG1, KDM6A, PRPF4, TNFRSF17, ECT2L, RHO, CD27, COL1A1, TF, TMPRSS2, PREX2, SFPQ, STAT3, C2, AK2, OLIG2, AK3, OMD, ID2, SP8, HSP90AB1, ATP2B3, HMGA2, FANCA, CDKN1B, PPP6C, SDHD, HEY1, FAM135B, AXIN1, EPHA3, NPM1, PIM1, SOCS1, RECQL4, KMT2C, MAP2K4, STAT5B, PRF1, GNAS, OTC, CDK6, FANCG, TCF3, CSF1, SHTN1, IL6, NT5C, ZFHX3, ZCCHC8, FAT4, SRSF3, MYCL, DCTN1, PTPN11, POT1, TSC2, MLF1, JUN, FANCC, LIFR, GK, NBEA, CNTNAP2, BRCA2, PBX1, CA2, MAPK1, CBLB, MLLT6, EWSR1, MAP2, CYSLTR2, CCR7, PTPN1, CRTC1, ZNF384, PHOX2B, EIF4A2, ALK, RB1, BCL11B, TNN, MET
Column: 41525_2021_229_MOESM2_ESM.xlsx-Supplementary_Data_1e-Unnamed_12
Caption: Table **1**  Supplementary Data 1

Genes (383): RD3, DDX6, GATA3, MAF, GAS7, EXT1, IL6ST, SYK, CD2, ZNRF3, SGK1, PICALM, VAV1, NBEA, WWP2, CCND1, SUZ12, TRAF7, FAM47C, BCR, PRPF40B, FGFR2, CHIC2, KIF5B, PDE4D, NTRK1, MAML2, COA1, NOTCH1, CRLF2, FGFR1, RGPD3, ETNK1, PPP2R1A, TEC, SOCS1, IL2, LARP4, TAL2, RPL22, KTN1, TBL1XR1, IL21, KDM5A, CRTC3, NCKIPSD, ARHGEF1, ATIC, SUFU, NUP98, CR1, NIN, RALGDS, HIP1, AK2, EIF4A2, FAM135B, IRF4, CEP89, FAT4, HSP90AA1, STAG2, FOXO4, HRAS, FCGR2B, YWHAE, PBX1, EGFR, ERC1, DDX5, FANCE, CREB3L1, POT1, HOXC11, ZNF479, CLP1, PBRM1, DDR2, EGF, MYH1, RBM15, ABI1, PLCG1, TAF1, OXR1, CCNB1, BCL11B, A1CF, PTPN6, MUC1, APOB, CASP8, CA4, RCC2, ECT2L, OLIG2, BCL9L, CDC7, NCOR2, CUL3, ZBTB1, BRD3, RSPO3, SDHC, TNN, SFPQ, FBL, ERCC4, CNTRL, CRTC1, MLF1, ERG, HLA-A, RDM1, TMPRSS2, TH, ABL1, AFF3, ESR1, JUN, PPP6C, EZR, RNF213, MPL, FH, ZNF521, PAX8, IL7R, CEP43, PTPRB, HOXD13, ANK1, TPM3, COL1A1, SDHB, WT1, PDCD1LG2, TOP1, NRG1, CCR4, H3C2, NR4A3, PMS2, PRDM1, NUTM2A, LARP4B, MLLT6, KIT, MAFB, STK11, KAT6A, FANCA, CTNNA2, HNRNPA2B1, GC, NF2, FANCD2, PAX7, FLI1, FAT3, COL2A1, RMI2, BCL7A, CLTC, EIF3E, LZTR1, DCD, LMO1, CDH17, TNFRSF14, AK3, SF3B1, DUX4, AKT2, NF1, SLC34A2, PRDM16, POU5F1, CDKN1B, MED1, SRC, RPL10, LMO2, CDKN2A, DGCR8, C6, KLK2, SP1, HOXA13, RIN2, CARS1, AFDN, ECT2, ACSL6, SS18L1, DCC, POLD1, FAM131B, C3, WAS, WWTR1, MUC16, TNF, HMGA1, CSF3R, CDK1, ATF1, NFE2L2, CIC, RAD51B, C5, CALR, APC, ZNF384, PDGFRA, FOXO1, DCAF12L2, SDC4, TRRAP, NTRK3, MECOM, CHEK2, PREX2, TRIM24, PHOX2B, DRG1, BCOR, CLIP1, NCOA1, RGS7, PRCC, CBLB, KDR, ERCC5, MYH11, ID3, TG, C2, MGA, MYB, ALK, PMS1, TBXT, TCP1, KMT2D, CHST11, SFRP4, NFATC2, NONO, PIK3R1, CD74, PIK3CB, CDC73, MDM2, NCOR1, YOD1, CUX1, ISX, CCR7, MUC4, RUNX1, P2RY8, SPECC1, RLF, EML4, ALB, H3-3B, CYP2C8, GRIN2A, NKX2-1, NFKB2, PDC, RBM10, IKZF1, GNA11, CNBD1, FOXR1, BCL11A, PPFIBP1, MLLT1, FOXO3, HOXD11, BCL3, TET2, BCL2, HSP90AB1, ATP1A1, NACA, CD27, KRAS, ZNF19, CNOT3, GATA2, TNFRSF17, TERT, SLC45A3, GNAS, MUTYH, KMT2A, BRCA1, CD209, ELF3, RAN, KDM6A, DNM2, FCRL4, PCM1, RUNX1T1, ZNF429, PER1, BUB1, FBLN2, USP6, FAT1, C7, XPA, TENT5C, TPM4, USP8, CDKN1A, APOBEC3B, NOTCH2, AK1, EBF1, SND1, CACNA1D, NUTM2B, PDGFB, F7, B2M, TFEB, CD79B, POLQ, MITF, RB1, SEPTIN6, TLX1, TRIM2, LCP1, ACKR3, TFRC, NUTM1, FLCN, BCL6, MB, ACVR1, LRP1B, CDK12, DAXX, AXIN1, CER1, LSM14A, WNK2, PTK6, IK, CSF1, FEV, CCNB1IP1, TP63, S100A7, MAP2K4, HOXA11, IL6, MB21D2, EN1, NAB2, TRIM27, CD28, CDH11, ZBTB16, PRPF4, STIL, SSX1, ARNT, PSD, ZCCHC8, RHO, SP8, ZMYM3, ARC, ID1, SMARCA4, ATR
Column: 41525_2021_229_MOESM2_ESM.xlsx-Supplementary_Data_1e-Unnamed_15
Caption: Table **1**  Supplementary Data 1

Paper: PMC8361094 (part 5 of 21)
